Gene lists read by software from the paper's tables and supplementary files (Rummagene). Names were converted to human gene symbols, whatever the organism studied; row order is not kept.

Genes (13): BLOC1S1 BLOC1S2 BLOC1S3 BLOC1S4 BLOC1S5 BLOC1S6 BORCS5 BORCS6 BORCS7 BORCS8 DTNBP1 KXD1 SNAPIN
Column: pnas.2403601121.sd01.xlsx-BLOC1_BORC-Protein_classification

Paper: PMC11513930
